Paper: PMC12159833
Gene lists read by software from the paper's tables and supplementary files (Rummagene). Names were converted to human gene symbols, whatever the organism studied; row order is not kept.

Column: thnov15p6257s1.pdf-1-Genes_Mouse
Genes (9): CRP BCKDK BCKDHA NPPB BCKDHB PPM1K NPPA BCAT2 DBT
